Paper: PMC3657408
Gene lists read by software from the paper's tables and supplementary files (Rummagene). Names were converted to human gene symbols, whatever the organism studied; row order is not kept.

Column: ECAM2013-327629.nxml--Phase_I_enzymes
Caption: The analysis results and the basic characteristics of the seven SNPs are summarized in **Table 4**  Significant SNPs for multinomial logistic regressionTPMTSLCO2B1ABCG2ABCC2NAT2CYP2C19UGT1A1
Genes (6): CYP1A1 CYP1A2 CYP2A6 CYP2B6 CYP2C19 CYP2C8

Column: ECAM2013-327629.nxml--Phase_II_enzymes
Caption: The analysis results and the basic characteristics of the seven SNPs are summarized in **Table 4**  Significant SNPs for multinomial logistic regressionTPMTSLCO2B1ABCG2ABCC2NAT2CYP2C19UGT1A1
Genes (5): CYP2C9 CYP2D6 CYP2E1 CYP3A4 CYP3A5

Column: ECAM2013-327629.nxml--Transporters
Caption: The analysis results and the basic characteristics of the seven SNPs are summarized in **Table 4**  Significant SNPs for multinomial logistic regressionTPMTSLCO2B1ABCG2ABCC2NAT2CYP2C19UGT1A1
Genes (6): DPYD GSTM1 GSTP1 GSTT1 NAT1 NAT2

Column: ECAM2013-327629.nxml--Other
Caption: The analysis results and the basic characteristics of the seven SNPs are summarized in **Table 4**  Significant SNPs for multinomial logistic regressionTPMTSLCO2B1ABCG2ABCC2NAT2CYP2C19UGT1A1
Genes (6): SULT1A1 TPMT UGT1A1 UGT2B15 UGT2B17 UGT2B7

Column: ECAM2013-327629.nxml--Unnamed_4
Caption: The analysis results and the basic characteristics of the seven SNPs are summarized in **Table 4**  Significant SNPs for multinomial logistic regressionTPMTSLCO2B1ABCG2ABCC2NAT2CYP2C19UGT1A1
Genes (6): ABCB1 ABCC2 ABCG2 SLC15A2 SLC22A1 SLC22A2

Column: ECAM2013-327629.nxml--Gene; ECAM2013-327629.pdf-5-Gene
Caption: The analysis results and the basic characteristics of the seven SNPs are summarized in **Table 4**  Significant SNPs for multinomial logistic regressionTPMTSLCO2B1ABCG2ABCC2NAT2CYP2C19UGT1A1
Genes (7): ABCC2 ABCG2 CYP2C19 NAT2 SLCO2B1 TPMT UGT1A1
